Gene lists read by software from the paper's tables and supplementary files (Rummagene). Names were converted to human gene symbols, whatever the organism studied; row order is not kept.

Genes (10): CCR2 CCR5 CD14 CD36 CX3CR1 FCGR3B IL6 ITGB2 LRP1 SELL
Column: v1.xml-Table_2-Marker

Paper: PMC7736232
